Paper: PMC13722816
Gene lists read by software from the paper's tables and supplementary files (Rummagene). Names were converted to human gene symbols, whatever the organism studied; row order is not kept.

Column: v1.xml-TABLE_1-Protein_accession
Genes (21): RPS18, PPL, HNRNPH1, SOD1, RPL9, PSMC5, KRT79, KRTDAP, SPAG4, NDE1, IL1RN, RPL18, PSMA4, RPL30, HSD17B4, TAGLN2, KRT6A, PGD, JUP, ZFHX3, TIGAR

Column: v1.xml-TABLE_2-Protein_accession
Genes (11): PFN1, H4C1, GPI, GSDMA, KRT78, TUBA4A, ACTA1, CSTB, ACTB, NME2, COL1A2
